Source: Rummagene, which extracts columns of genes from supplementary tables. Genes are given as human symbols even where the study used another organism, and not in the table's order.

Genes (10): ACTA2, CDH11, COL1A2, DCN, FAP, ITGA1, PDGFRB, PRDX1, SOD2, SPARC
Column: 40001_2023_Article_1291.nxml--Gene_symbol
Caption: the receptor, the more stable the binding conformation. It can be seen from Table **2**  Specific information on molecular docking parameters and binding free energyACTA2DCNITGA1PDGFRBPRDX1SPARC

Genes (6): ACTA2, DCN, ITGA1, PDGFRB, PRDX1, SPARC
Column: 40001_2023_Article_1291.nxml--Targets
Caption: the receptor, the more stable the binding conformation. It can be seen from Table **2**  Specific information on molecular docking parameters and binding free energyACTA2DCNITGA1PDGFRBPRDX1SPARC

Paper: PMC10552394
